Paper: PMC9936314 (part 6 of 7)
Gene lists read by software from the paper's tables and supplementary files (Rummagene). Names were converted to human gene symbols, whatever the organism studied; row order is not kept.

Column: Table_6.xlsx-dmp35-gene
Caption: 5 clusters. 1478 differentially methylated genes and 5260 differential methylation sites were uncovered ( **Table S6**)  Click here for additional data file
Genes (822): CYP19A1, MFGE8, ADAMTS1, FAXDC2, PSMB9, SLC6A6, KRT14, SEMA4D, INPP1, NFATC1, RYR2, CASP1, MAEA, TBX3, NRG1, GDNF, MAPKAPK5, SPDEF, GSTO1, TNS4, FFAR4, CFLAR, ARHGEF19, TEK, SLC6A1, RYBP, FSCN1, NOX4, IL16, CSNK1A1, RHEB, CHIA, CYFIP1, PRDM2, RAB7A, PPARA, HIBADH, COL14A1, DNASE1L3, BRD4, CPEB3, DSC2, VTCN1, IKZF3, NOD1, NUB1, DLC1, ITPK1, LIPC, KRT8, UBE2Z, IGF1R, MYOCD, PRICKLE1, SIRAL2, CHMP2B, ETV6, NFIX, SH3RF1, IL31RA, VWCE, LOC728392, URI1, PPP2R2B, SYTL2, ARHGEF12, ADCYAP1, PRKCH, LHX4, PKN1, CCR7, NOTCH1, NCK2, TFAP2D, DSCAM, SEMA6A, ANKRD11, NUPR1, ABCC1, TFAP2C, BCL11B, ABI3BP, APLP2, PAX3, AREL1, STAMBP, APOB, TFAP2A, PAX2, CD69, PPP1R18, CYFIP2, DLX4, CYP1A1, SRC, CACNA1I, DDC, TP53AIP1, IRS2, ATG12, ATP8B2, PDPN, FNBP1, GNG7, RTKN, KCNIP3, CSRNP1, ADARB1, GABRE, CSF2, KIF1B, CAPN13, DPP4, MCF2L, CDK4, SDC4, CHI3L2, FLNA, FABP1, KPNA1, ANGPT1, DEPTOR, SERPINE1, RALB, BCL2L14, PAX7, HCLS1, SYNC, CORO1A, SLC75A1, STAT5B, WDFY3, MGAT1, GAS1, IRF2, ADA, CELF2, CTC1, CCNB1IP1, DUOX1, P2RY1, MTOR, NUDT4, TGFB2, G3BP1, CHST11, TP53, FGFR1, ATP2A3, CARD16, TFPI, HIP1, BCL2L1, COL15A1, RNF157, SLC11A2, RASSF3, CCNA1, GAL, TPM1, AGPAT3, ZYX, IFI16, PNMA2, BTRC, OXCT1, ADAM10, PRKAA2, ARHGEF4, TP73, IRF7, ALB, ERN1, EXOG, TCF7L2, RASGRF2, NEBL, SERPINB2, SLIT3, APC, CCL13, FA2H, GHR, STXBP1, TSLP, USP28, PRNP, IL1A, ALOX15, CIDEA, PDE3A, ZDHHC3, LEF1, STAT3, CHL1, HEY2, PLD3, ESR1, CAMK1D, PAK3, ACKR3, MICAL1, NACC2, HDAC4, BNIP3, NUAK1, OPN3, NCOA4, SMAD3, USP31, PRDM11, CARD11, BIK, GLO1, CXCL2, CLEC7A, RTN3, NRP2, PLEKHN1, PCSK5, NLK, ERC1, CUL1, ASAP1, ITPKB, PROM1, SEMA5A, GJB2, GLI3, PPP2R1B, TRIM35, FAIM2, ARRB1, PTPRE, GPD2, NSMAF, TNFRSF1B, ACVR1, PRLR, RGS10, ARHGAP25, CAPN2, DLGAP1, MTCH1, DAP, CASR, ITGB8, PRKX, SERPINE2, CACNA2D3, LIMS2, FHIT, TNFRSF10D, TMEM117, PALD1, PKHD1, USP36, NPC2, CDK6, SPARCL1, DAPK2, BMP4, THSD7A, HADHB, WWOX, USP10, SFRP1, ZFP36L2, RXRB, GALNT2, AKAP13, CAPN1, YWHAB, CAMK2D, PICALM, SACK1F, CCND3, NFE2L1, GRM5, DPF1, HIF1A, PAM, SYK, ERBB2, PPIF, AGT, TP53BP2, DST, TPD52L1, TPM3, XKR4, FAP, ANP32A, SH3RF2, ZMYND11, C3AR1, RPS6KA1, IL1B, SLC4A1, AUTS2, SGMS1, MSX1, TNFRSF19, ANXA4, PARK7, DUSP6, PAK6, PRKCE, OBSCN, SCAP, ARVCF, ZMIZ1, ALOXE3, TERT, DHCR24, PRKCB, PCP4, SFRP2, CORO1C, PTTG1IP, ARHGAP1, FAM162A, CTSH, DUSP5, TFAP2B, DAPK1, NRBP2, SULF2, SLC25A16, PDE1A, N4BP1, LY96, HIPK3, NMNAT1, FGFR2, DAB2IP, EML4, LOXL1, BMP1, CTSS, ATP8A2, TBX1, RFK, SYNGAP1, ACTB, BFAR, CDH5, TRIO, STK24, JDP2, RGN, MECOM, RASSF5, INHBB, RAPGEF2, ITGB4, PPP1R9A, HDAC1, ITPR1, CDKN1A, MINK1, MAP2K1, SPP1, MGMT, NKX2-3, BRSK2, FAS, CKAP5, PDAP1, MALL, YY1AP1, TOX3, NOX3, MTCH2, SLC2A1, ACTN2, IL10RA, ARHGEF1, CD14, PRKAR1B, SGK1, LRP2, EN1, BMP5, MTHFD1L, MMP7, GJB6, WNT4, TNIP2, EDEM1, S100A4, CD1D, GATA2, AGPAT1, MED13L, KDM2B, ABR, SH3RF3, TMTC4, ADCY1, RIT1, EPAS1, MYLK, OXSR1, YBX3, SERPINF1, NOL3, FNIP2, PTGFRN, SPON1, ARPC1A, FZD5, HRAS, ACER3, PBX1, BRAT1, GNAO1, GDF15, WNT7A, TP63, HSF1, VWF, ITGB5, ANO6, NDRG1, THRB, NR2E1, IL1RAP, GFAP, RIN2, AGAP2, WNT11, STK40, NKX3-2, IVNS1ABP, CFDP1, UBE2N, TXNRD2, TESC, CIT, NES, UNC5A, TSC2, RASSF6, KCNB1, PEX14, ZBTB7A, APOH, EIF2AK4, FOXP1, NFE2L2, COL1A2, KRT13, BIRC3, ACER2, ITGA2, BMPR1B, NT5E, DCDC2, ACTN4, RASA3, CARS1, UVRAG, FN1, VDAC1, GIMAP8, WNT5A, PACS2, ZCCHC24, CLU, RNF216, ACSL5, LAMP3, EVA1A, TNFSF10, MPPED2, PTPRZ1, HTT, PCSK6, SMAD1, ANXA2, USP42, EDN1, HCK, CAMKK2, NLRP1, DNMT3A, AMPH, EYA2, CREB3L1, DUSP9, FGR, MGLL, IGF2R, TNFRSF1A, RAB6A, CARD14, APBB1IP, RPS6KA2, TICAM1, TRPC5, PML, SELENBP1, STAT6, EFNA1, KALRN, XKR6, TOR4A, RHBDD1, HIPK2, MNAT1, BCL3, PIK3CD, EEF2K, ARHGEF3, GPR65, ELP3, ADAM12, NANOS3, ARF6, LRBA, NTRK2, PCDH1, CECR2, ARHGDIB, FAM3B, TNFAIP1, ALX4, SOAT1, FRS2, SOS1, PTPRK, NTN1, DPP8, KIAA0930, TWIST1, IL2, MET, CDC25B, ENPP2, GBE1, KRT20, GOT1, ACO1, ARHGEF6, TGFBI, CLDN3, PLAC8, HELZ, DOCK2, C3, QSOX1, ZNF385B, PXDN, FBN1, AKAP6, ACSL3, RNF183, SHH, DNAJB6, ATOH1, MYH9, AATF, PIGR, DNMBP, FATE1, GCG, MEF2C, AKT1, GRK5, PLEKHG5, SST, RFTN1, IFNGR1, FOLH1, BMP7, ARNT2, VASH2, EPS8L1, PRSS23, PUF60, ARG2, AMBRA1, CD28, BRAF, DLX1, SH3KBP1, YWHAG, PDCD10, BTG3, GPNMB, DNALI1, TGFB1, ITPR3, CMTM7, RUNX2, DDR2, EDAR, ZBTB16, ACACA, PFKP, CARD18, CAMK2A, HMGA2, FOXO1, FBN2, CHRNA7, ZEB2, PHLPP1, PDGFRL, CUL3, PPARG, ANP32B, SRPK2, RBMS3, NUAK2, HNRNPF, LGALS7B, NOX1, COL5A1, TBC1D2B, SPON2, INPPL1, NME5, MYOF, TMC8, ST3GAL1, ANTXR1, NRXN3, MUC1, SP1, NCOA1, LYN, NTF3, HIC1, SERPING1, GNA13, PAK1, ERLIN2, AKR1B1, VAV2, SLC1A4, KCNMA1, P2RX7, RUNX3, COL17A1, PRKCZ, MSN, SLC6A3, RARB, PMEPA1, UBE4B, HGF, CYB5A, CASP8, TNFAIP3, ITGB2, THEMIS2, VASP, MTNR1B, DEDD2, ARRB2, RTN1, TSC22D3, CDH3, TIAM2, LDLRAD3, ELMO1, PPP1R13L, MERTK, ENO3, STK10, TRAF7, GDF5, FHL2, SERPINB13, OAT, CD3G, IKBIP, HTRA1, TBXAS1, TNFRSF10C, SHANK2, AHR, LRP5, ATG7, TMED10, ARNT, PRKD1, LPCAT1, CLPTM1L, IL6ST, ZBTB4, GLI2, KLF11, BMP2, PLAGL1, FMN2, MAP2K6, TMEM74, BLCAP, IL17RA, WWC1, EPB41L3, ARHGEF16, GZMA, COL4A2, HGS, NHERF1, ATP7A, HPN, MFF, IGF1, PTK2, STAT1, CYBRD1, WT1, CENPA, POLR1D, PRKAB1, SULF1, PANX1, ACSL1, CCND1, ROPN1L, LPIN1, EN2, MYO1F, NAPEPLD, SEC63, NISCH, WIPI2, ALK, TNFRSF8, RHOD, WFS1, NRXN2, CAPN8, BMAL2, TBC1D9, CACNB2, RGS1, XRCC2, MYO18A, DOCK1, ANXA1, EGFR, ECE1, FGF8, CADM1, IGFBP3, PROC, SLC1A3, SLC5A8, TMEM263, SPATA2, CARD10, GRAMD4, ATG13, CAB39, CUX1, NRCAM, MPEG1, HMOX1, CREBBP, FGF2, PIK3R1, SLC39A10, FOS, DLL1, LTK, MCF2, KYNU, GATA4, CRADD, FBXO21, SERPINA1, GOLPH3, SLC22A23, PIM3, GRN, CCM2, RARG, ABTB3, VOPP1, TSPAN18, MICALL2, RAC1, PPP3CC, CDIP1, TCHH, DKK3, TREM2, C4B, PRKCA, GAA, TMPRSS2, ABTB2, JADE1, SNAI2, DRAM1, MAP4K4, THBS2, NKX2-5, PTPRN2, PRKN, FAN1, ITPRIP, RPTOR, MAX, SAP30BP, MTCL1, AKAP12, PDK2, ASS1, GRID2, PRKDC, SREBF1, CYTH1, CCDC93, VSNL1, MCL1

Column: Table_6.xlsx-dmp45-gene
Caption: 5 clusters. 1478 differentially methylated genes and 5260 differential methylation sites were uncovered ( **Table S6**)  Click here for additional data file
Genes (139): MYOCD, SLC6A6, IL6R, GCLC, ST3GAL1, CUL1, TNFAIP8, EDA2R, TRAF1, TXNRD1, NCK2, HSP90AA1, UNC5B, BTG3, SLAMF8, TOR4A, GCG, ETS1, MECOM, TBC1D2B, PAK1, CACNA2D3, TMTC4, LGALS12, ALB, ABCC3, COL5A1, LCP2, MYOF, NFIX, VTCN1, UMOD, MCF2L, PRDX1, ACACA, ZFP36L2, SEMA5A, ARG2, AUTS2, ANKRD11, TP63, RTN4, KYNU, NRP2, CUX1, APOB, HCK, ETV6, ADCY10, TFAP2B, STAT3, LPIN1, SMAD3, EIF2AK4, TFAP2A, VOPP1, AKAP13, MAP3K5, SGK1, BMP5, ANXA4, EVA1A, TJP2, PRKCA, NRXN3, IL2, EML4, BRAF, SGMS1, RIN2, UNC5D, CALCOCO2, CCNA1, RAB8B, DRD4, FOXO1, CX3CR1, CTSS, ANTXR1, MNAT1, PANX1, TMEM74, SLC7A11, DRD3, RALGPS1, IL16, MTCL1, NCOA1, BMP2, PTPRN2, MERTK, ASAP1, PPP1R18, ATG7, KPNA1, ACER3, CAMKK2, ZEB2, DST, IGF1R, MED13L, CRADD, FOLH1, FAP, GRM5, ITGB8, SRGN, PTGER4, ANXA2, TM4SF1, USP36, CCND3, TMEM200A, TBX3, AATF, HDAC4, SPON1, PTPRE, PRKCE, KLF11, FHIT, TFAP2D, CFDP1, ITGB6, RTN1, WWC1, HMGA2, XKR4, ESR1, NR2F1, TGFBR2, NFE2L2, MCF2, CP, CARD18, DLX1, ALDH3A1, PSEN2, MAEL

Column: Table_3.xlsx-Ferroptosis-gene_id
Caption: genes were acquired from FerrDb database (http://www.zhounan.org/ferrdb), HADb database(http://www.autophagy.lu/clustering), and several published studies ( **Table S3**)  Click here for additional data file
Genes (274): TMBIM4, AURKA, SQLE, ACSF2, EGLN2, DDIT3, BNIP3, PLIN4, ATG13, ISCU, MT3, MAP3K5, GDF15, SETD1B, MAPK9, CBS, SLC7A11, TP63, ATG5, HMGB1, SLC38A1, ITGA6, GPX2, SLC2A8, GPX4, IFNG, EGFR, OXSR1, HMOX1, ACVR1B, PML, NCF2, PTGS2, SLC39A8, STEAP3, TFR2, AKR1C3, CISD2, GABARAPL1, SLC2A6, CHAC1, LPIN1, ASNS, AKR1C2, WIPI1, HRAS, CDKN2A, ACSL3, ULK1, SLC3A2, ATG16L1, HILPDA, SAT2, FTH1, CAPG, BRD4, HMGCR, CISD1, CARS1, TFRC, MTDH, NQO1, CD36, PRKAA2, HIF1A, TXNIP, TF, VEGFA, CS, RRM2, MIOX, LONP1, PLA2G6, NOS2, SELENOS, VDAC3, HERPUD1, BACH1, CFTR, ABCC1, HELLS, PCBP2, ATG4D, PGD, PLIN2, ZNF419, HSPA5, JUN, ACSL5, FANCD2, DUOX1, SLC1A5, CEBPG, RGS4, NCOA4, EIF2AK4, IL33, DRD5, GCH1, PCBP1, TP53, ZEB1, GLS2, NOX1, SLC7A5, VLDLR, G3BP1, EPAS1, FTMT, HSD17B11, SNX4, CRYAB, UBC, TSC22D3, CD44, AGPAT3, PCK2, ALOXE3, IDH1, LPCAT3, SRC, PRDX6, TNFAIP3, SESN2, PRNP, ZFP36, AKR1C1, FLT3, MAP1LC3A, DDIT4, RPL8, MYC, HSF1, TYRO3, MUC1, ALOX12B, KEAP1, GABARAPL2, PRKAA1, SIRT1, SLC1A4, NOX4, PIK3CA, SLC2A14, BECN1, SLC40A1, MAPK1, JDP2, CP, FBXW7, NOX5, FADS2, SLC11A2, EGLN1, ATM, AIFM2, SOCS1, HAVCR1, NOX3, MYB, SRXN1, STMN1, TLR4, MTOR, OTUB1, ALOX5, G6PD, CHMP5, RB1, PHKG2, ATF3, ACSL1, PSAT1, FH, GSS, IREB2, HIC1, ALOX15B, MAPK14, PEBP1, CDKN1A, NNMT, ACSL6, NFE2L2, LAMP2, SAT1, MT1G, ANO6, BID, LOX, PANX1, DRD4, STAT3, HBA1, ACACA, XBP1, GPT2, TRIB3, ACSL4, SCP2, CAV1, ELAVL1, NGB, ARRDC3, IL6, GCLC, ATP5MC3, DPP4, TFAP2C, KLHL24, ATG3, SQSTM1, CDO1, ACO1, ALOX12, ALOX15, GCLM, MAPK3, RIPK1, BMAL1, SLC2A12, MAFG, HAMP, NF2, DHODH, ATP6V1G2, EMC2, MIF, MDM2, BAP1, CYBB, GABPB1, ANGPTL7, NFS1, SP1, SLC2A1, WIPI2, DUSP1, HNF4A, RELA, CXCL2, TUBE1, TXNRD1, NRAS, ZFP69B, HSPB1, ENPP2, DUOX2, MAPK8, CA9, PROM2, YWHAE, MAP1LC3B, SCD, VDAC2, ULK2, EIF2S1, HSBP1, ALB, CHMP6, KRAS, YY1AP1, ATG7, PRDX1, ATF4, MAP1LC3C, SLC2A3, SLC39A14, DNAJB6, GOT1, LURAP1L, FTL, TGFBR1, FDFT1

Column: Table_3.xlsx-NETosis-gene_id
Genes (17): HMGB1, SELPLG, SIGLEC9, CASP4, GSDMD, MYH9, AZU1, SIGLEC5, ELANE, PADI4, SCAF11, MPO, ACTB, CTSG, CYBB, CENPV, PRRT2

Column: Table_3.xlsx-Aging-related_genes-gene_id
Genes (1750): KRT14, VTCN1, LRRK2, CANX, LGMN, ABCC1, S100A1, CDC27, TWF1, H2AX, NNMT, DIABLO, GADD45A, DYRK4, LRBA, PRMT6, PENK, UAP1, MOXD1, DNMT3A, SEC22A, HAS2, SOX7, TRPM6, TBC1D9, CYB5A, DPCD, SLFN11, PML, LDHC, PPP1R8, RIGI, ATL3, ADGRE2, SPON2, DCDC2, ERCC1, MGAT2, EFNA4, LMNA, NUP88, PRICKLE1, SLC25A36, RETN, VASP, CKAP4, EDNRB, BMP4, BCL2L2, GNB2, ATP2B1, GAK, LRRC2, FUT4, RAB4B, BAD, MS4A6A, C3AR1, SYNC, SGPL1, SREBF1, EPB42, ZMIZ1, RGS19, FASTK, TSPAN18, ATRX, TUBA1A, MGAT1, ERCC5, CCDC88A, MMP10, DCLK1, GPX2, ZNF91, P2RY1, PTGER4, PDCD10, TSPAN7, RPLP2, CSE1L, SNRPD2, TOPBP1, SERPING1, ERCC2, DSC2, HLA-DMA, SHISAL1, SVEP1, RABGGTB, INPPL1, FABP3, FRMD3, GPRASP1, UQCRQ, QTMAN, RUNX3, PTCH1, SNCA, TRIM22, TCHH, CPB2, FAM120A, SACK1F, ID1, TSPAN31, YBX3, CTNND1, TREX1, RIN2, PTPRK, HOXD9, ADAM8, PWWP2A, GOT2, RBM5, SLC6A1, CXCL2, C1R, TERF2, MACIR, MARCHF1, FBN1, SULT1C2, CCL13, FMO5, CNP, DUSP5, SYMPK, KRTAP4-8, PPM1K, CDC25B, HYAL2, HTR7, TCTN3, PPM1M, PTGES3, KIF2C, NSMCE2, S100A6, H1-2, ENOSF1, EFEMP1, PHLDA1, TXNDC5, RNF4, ST6GALNAC2, KCTD4, FRZB, STS, ITPKB, GNRH1, SART3, CTC1, TNFRSF1B, COMT, JAML, HSD17B10, STAMBP, CX3CR1, ADA, TYMS, COG2, MSH6, GFRA1, CCND3, CLDN1, GHITM, MILR1, TPBG, CMTR1, SLC35B1, DKK1, NOX4, RPL35A, PRDM2, PLD3, FBXO4, ABL1, KLHL24, PSMB8, CLASP2, IKBIP, METTL1, MAGEA2, IRAK1, CBX3, ITGB5, LDLRAP1, FNDC5, DRAM1, TBXAS1, CKS2, SEC63, PPP1CC, PTH, ALAS2, RPL22L1, PRG2, BAK1, FOXM1, PGGHG, SPTLC3, PLA2R1, NUAK1, CAPZA1, HNMT, MMUT, NUDT21, LIPC, ZEB2, LEPROT, SERPINB6, IDE, SEM1, ZNF354A, ENO2, PATL1, TNFRSF10B, CDKN2B, STOML1, CCNC, PLK1, EFNB1, C1QC, AKNA, DPF2, FCMR, MARCHF5, CALHM6, CCT2, RNASE6, CD8A, GNAO1, PDCD5, IGFBP1, FGFR2, PPP1R18, MOK, TRAFD1, HCST, ALOX5, NAE1, HMGA2, AHCYL1, KYNU, NRXN2, ARMC8, PTGR1, GGTA1, PLAG1, LST1, MBD2, NUDT4, NCOR1, DNASE1, LYZ, CDH3, DNAJA1, ADSL, GJB2, SELENBP1, SAV1, BGLAP, CXCL6, SIAH1, PRUNE1, TBCA, THEMIS2, LEP, IFNGR2, PRKCD, CDC25A, IMPACT, CSNK1G2, ANXA3, AMT, LITAF, DGKA, PIM1, APAF1, RPL27, IGF2R, ST14, OGG1, CYTH1, B3GAT3, UBE2C, OSMR, COL4A2, PKMYT1, SLC46A3, PRKDC, HRAS, RPS6KB1, VIM, NFKB1, CASP2, IL2RB, MINK1, C1orf226, ATP5MJ, HADHB, KRT16, CD69, APP, ADIPOR2, ZCCHC7, FBXO3, NMT1, SP140, APBB1IP, EDN1, HCCS, TFRC, PSMD12, MPEG1, PRLR, MITF, CAB39, FGF2, LINS1, DDR2, ESRRG, GZMA, NLK, TMEM80, GLRX, ALDH3A1, WFDC2, EIF2S1, SLC12A2, CXCL8, NET1, CTHRC1, GHR, SLAMF8, SERPINF1, PPP2CA, MORF4L1, CLDN8, GAD1, POLR2F, TPM3, TXNRD1, ZFP36L2, TMPRSS4, NUCB1, POLB, FZR1, TSC2, FAS, NUDT1, SYP, KTN1, ZNF711, NPM1, CRELD2, ZNF277, KRTCAP2, POSTN, SIN3A, PRKAA2, PROM1, WDFY2, ITPR3, IL17B, UBE2A, PPP2R1B, MET, CENPA, LIG3, ID2, PRKAB1, PIGR, DHCR24, DRAP1, GATB, CD68, CDC25C, MPPED2, FMO1, CEP70, PRMT2IP, MSR1, SIRT1, FBXO5, PSMC2, LIX1, ITGA5, RBM14, PPP1R12C, ALDH6A1, CST6, SERPINB2, SGCB, REL, BRAF, PTGER3, PFN1, NEK4, TNFAIP2, MYB, MIOS, SCN5A, ADGRE5, CCR1, MYBL2, HAMP, VKORC1L1, DDC, ADISSP, CTNNB1, CLK2, CTH, TCEA2, ZCCHC24, RIN3, MBD1, DKK3, CHIT1, RRP12, PALM, DNAJA3, ARHGAP30, SHISA5, ADGRF5, CCND2, PPP1R9B, FCGR2A, RFTN1, ADAMTS1, UCHL5, ERLIN2, LAPTM5, QPCT, FBN2, H1-7, MYRF, ANXA5, ROPN1L, COX8A, SLCO2A1, YWHAH, CEBPB, LDHD, RPS6, TESC, TXNIP, SF1, SSR3, PSMC6, RUNX2, HNRNPC, MARK3, MED22, RASSF5, FBL, TIE1, CYB5R5, BEX2, KRTAP4-3, ENTPD1, CAT, BCL2L1, POLG, HLA-DQA1, DCTD, GABRE, ACTN4, KRTAP4-9, EGFR, NLRC5, CTTN, BACH1, CHI3L2, NPEPPS, ENDOU, RBP4, BMP7, CDH6, COL27A1, CRYBB2, ATOX1, IGFBP3, BHLHE40, PHKB, SNX8, CCL28, ANKRD11, ADORA1, PDAP1, HNRNPF, ARPC1B, APOD, BMP1, BTBD1, RHEX, DYNLL1, KCNK1, NDUFB6, SLC2A1, MICALL2, TMEM38B, ELP3, MYBL1, MAGEA2B, ALDH9A1, CREBBP, MAPK14, PSG1, RHOB, IGF1R, VEGFC, FGR, ARPC2, PCBP2, CDK2AP1, NRCAM, UGCG, AATF, PCNA, LIG4, SPRY2, SRP9, PCDH1, ALDH8A1, MSN, H2AJ, SLC6A3, CPE, ATP6V0B, SMARCA1, CACYBP, COL1A2, C7, HLA-DQB1, SYNGR2, KRT83, ALDH3B2, LIMS1, SOD2, PHLDA3, HINT1, SIRT5, ALPK2, CORO1A, GSS, FYB1, ULK3, LDLRAD3, CDH2, KRT33B, LARP4, COMP, TP53I11, ITGB1, VARS1, AMMECR1, RBM3, RAC2, SLC2A2, C1QA, UQCRFS1, BLOC1S4, PCSK6, NAPEPLD, NRXN3, SLC6A12, MAP3K3, RND3, GNS, PSMA3, MCFD2, KLHL3, PPP3CA, PRMT1, CREB1, COG6, EGR1, PTPN6, CSNK1A1, APC, MAP4, FBLN2, ITM2C, HLA-G, NT5E, BMAL2, GCSH, TSG101, RGPD4, RARRES1, SLC4A1, RBM17, CCNB1IP1, RSL1D1, SEMA7A, RPS19, DIS3, SELPLG, KRT13, MYDGF, CNKSR1, EMP3, NRK, PGLS, ADRA1A, SERPINH1, FECH, BIRC3, GPNMB, PAX2, PPP1R9A, TMED3, CCND1, ZMAT3, OXCT1, TM4SF18, PAWR, GRB2, N4BP1, PALD1, CIB2, LRPPRC, DNALI1, IL16, MAPKAPK5, PDGFRL, SAMD9, RAB7A, PSG2, LDHA, FADS1, NGF, PIK3R2, RBL1, DCBLD2, IFITM1, MYO5B, CDO1, SDC4, JCHAIN, TRPC6, CXADR, DTX3L, TCF3, CCL14, ITGB8, IL10, MRPL4, PTGFRN, DDX18, USO1, GBA1, GSTM4, PPP2CB, RNF168, RPS6KA1, GLRX2, NF2, CLEC4A, TAGLN2, NUB1, CCNH, LDHB, TMEM43, SAC3D1, TADA3, PHYH, NNT, ATP8A2, MYO18A, PRNP, EZR, CCM2, NR1H3, ARG2, CTNNA1, FXN, HMGA1, SRR, MALL, SPARCL1, ATP1B3, EML3, LY6E, KIF14, MPP3, CDKN1C, NICOL1, CALU, PTPN18, UBR2, RPL28, ITGA6, TERF1, P4HB, HLA-DPA1, CYP51A1, CTSL, SIAH2, DCT, ESD, SAMD9L, RALGPS1, CNN1, DOK3, GTF2B, NFKB2, MNDA, MORN4, ANTXR2, MPI, CDK6, PVALB, EIF4E, PAX5, USP1, AAMP, CD47, TM4SF1, PLAAT4, TP53, KRAS, CHRNE, ISOC1, UBXN1, RAP2A, DAG1, BDH2, ASS1, YPEL3, GDF11, CIMAP1B, S100A4, RTN4, ANXA2, TIMD4, YOD1, TSPO, TNFRSF1A, TPD52, LTB, DYNLT3, TERT, IRF9, KLF8, FOXG1, NDRG1, EEF1E1, VAT1, PDGFC, USP9X, EHBP1L1, GSTA2, RELA, IL32, MTHFD1L, BTN3A3, CACNA2D3, GOLGA4, LCN2, TMEM187, CARHSP1, GCLC, RBL2, LMF2, HLA-DRA, NFKBIZ, SUMO1, GYS1, CHL1, PSMD11, GRN, AKT1, PUDP, SP3, DLAT, DOCK2, VASH2, ZYX, TBX2, SCD, SKAP1, CEPT1, ZBTB4, BABAM2, TPR, KIR2DL4, BEX3, NR5A1, TAF1C, SLC6A6, TWIST1, DAPK1, CRYAB, DBT, TLE1, TCF7L2, CYP39A1, RPL7A, SLC30A10, MECOM, FBLN1, BCL2, SLC1A3, SMC6, CYP1A1, PRDX3, TYROBP, AEBP1, MEF2C, ASMT, COL17A1, MMP12, PLPPR1, RPS6KA4, OMA1, LRRFIP2, SLC12A9, QSOX1, CIZ1, SEMA4D, POLD1, TGFB3, KMO, NFATC1, PRDX4, NEDD4L, HSPA13, SPON1, ZNF253, AP1G1, ZBTB43, KIRREL1, C1orf216, CKMT1B, MIF, PLCL1, LOXL1, GBP2, PDE4DIP, SOAT1, CACNB2, CD1D, ADM, PRKD2, SAT1, CAVIN1, APOB, CNR1, IL40, DOK1, THRB, ARHGAP18, SOD1, HLA-DRB1, ZC3HAV1L, ABCA5, UBE2N, RUFY3, LY75, GRM5, MTO1, RPA1, EPHA1, ALOX12, PPP1R14B, GABARAPL1, LRRC17, RAB6A, COL5A1, ADAMTS3, RHOD, LCAT, TAF10, INPP5E, RBBP6, PHB1, CLSPN, THOC1, PMEPA1, COXFA4L3, CORO1C, CRABP2, CD14, ST8SIA4, CDCA7, ATF7, POLE4, CLIC4, COL15A1, GSTA1, ECI2, CYP3A7, DLD, ARHGAP1, TFDP2, AKAP6, RASA3, FSCN1, RGCC, BRCA2, CRABP1, GSN, RPL35, FXYD5, CMTM7, SVBP, IGFBP5, SOHLH2, TNRC6B, CIRSR, CYP19A1, IL4I1, CRIP1, POFUT1, TRIM47, MCM9, FEZ2, RPS25, ADH6, RARB, PRKAR1B, TRDN, CARM1, DSG2, HIBADH, AP3B2, ATP6V0A1, LYSMD2, GNG2, C2orf68, AMBP, CCN3, MTA1, KARS1, FHL1, BAZ2A, ZSCAN9, SMC5, LAMP1, STAB1, TNC, ARNT2, FLOT1, ADGRG1, MPO, EIF3L, SLC16A7, E2F1, CHRNA3, ADAM11, KDSR, ELF4, GCLM, PDX1, GM2A, DFFB, MT1H, PCK1, PFKP, UBE2Z, MT-ND4, ITIH2, ARHGAP10, KRTAP4-5, HSD17B4, SLFN5, C1S, CCDC93, CLU, SGK1, GABRA2, KIF23, MTCL1, CDIN1, C1QTNF6, COPS7A, CCNF, PEBP1, FAN1, AASS, TBC1D24, HGFAC, ITGA2, CDH11, CGAS, ADCY7, WWC1, PCLO, STX5, MMP7, IKZF1, TMEM200A, LGALS3, MADD, ARL4C, PAIP1, SEL1L3, ITGB2, POU4F3, TACR3, VOPP1, USP4, CELF2, ATP5MC3, INPP5D, EFCAB14, PIK3CG, IFNAR1, INSL4, SPP1, TFCP2L1, HACL2, CMTM3, SLC35A1, AMH, SLC32A1, TYMP, CXCL1, SLC7A5, LOX, ENDOG, MARCKSL1, AKAP12, CSF3R, CHEK2, H2AC6, GGA3, BDNF, PBX1, IGF1, AK2, NPY5R, POLRMT, HGF, SAFB, CALCA, USP6NL, PLIN2, PDHA1, MORC3, TMEM243, TOR4A, SMAD4, IKBKB, KAT6A, GSTO1, FCAMR, LPCAT1, PDXDC1, GHRHR, SCAP, STAT5B, HELZ, PLEKHO1, INSL3, TOX3, IFI27L2, TIA1, RAB33A, PCP4, FIBIN, THSD7A, RAB9A, CDK4, CEP15, ARNT, PRDX6, CALHM2, MRAS, ASMTL, STING1, RAB3GAP1, MYD88, ADCY1, ETV3, LRRIQ3, PTGS2, ATP5ME, HTATIP2, RNF213, ATG7, PSMA5, SLC15A3, HADH, COX7B, CSF2RB, FGFR1, CORO7, MPC1, BMAL1, AHCY, DOCK11, EPO, MS4A7, NFE2L2, CDK10, VASH1, PDCD2, BMPR1A, PREX1, ELK1, ATP8B2, CDK9, TP63, COX7C, PAFAH1B3, KCNMB1, ERO1A, NCF1, ATP5F1A, NLGN4X, ITPR1, APPBP2, ALDOA, COL14A1, KCND3, CALR, IER3, MCAM, HSPA2, GNB1, IL15, SERPINE2, PIK3CA, BECN1, HMGN2, CCNT1, GPD2, SHC3, GMNN, TSPAN1, SLC22A23, MAPK3, B2M, JUN, SRSF1, POLR2A, MT1X, SPINT2, DPT, ITGAL, GNAL, BCL6, ARVCF, LDLRAD4, SP2, SPI1, CTTNBP2NL, ABCC3, KIAA0930, VCAM1, ANTXR1, IFNAR2, CASK, TPM1, CDC20, ZNF783, RBMS3, EML4, EIF2AK1, TPI1, NDUFB11, MYL6, CAPNS1, TBC1D2B, C1QB, VCAN, FMO4, OAZ1, CENPF, GJB6, MAP2K1, FBXO21, PAFAH1B1, CUX1, GPX8, SAA1, CLN8, CHRNA7, ZNF260, ABR, DAD1, IL11RA, SLC25A16, FCER1G, ARHGAP5, ZMPSTE24, TIMP2, ARHGAP25, PDE6G, CASP1, RUBCNL, STK38, PDCD4, SFTPA2, THBS2, SEMA3B, HTR2A, BNIP3L, TH, GSTA4, SLC9A6, SETD7, SMPD2, RAD54B, GORAB, LASP1, MAP2K4, BAX, CCL2, MRC1, TANK, NQO1, NPC2, HNRNPH1, RTCB, RANBP1, RAB11A, IL10RA, HDAC6, KIF11, GBP5, ITGB6, SAMHD1, IFNGR1, RNH1, GSPT1, H2AZ1, BORCS8, SRSF7, PSME2, PPP1CA, CD53, LTF, CHEK1, SIRAL2, GALNT2, HTRA1, NDEL1, SLC31A2, INHBA, ATM, BTG3, CLEC7A, RPN1, COPB2, WNT5A, SULF2, TAPBP, APBA3, IL33, SERPINE1, DHTKD1, MCM2, AIDA, ERBB4, TBX3, HSPB8, DDX39A, RGN, ANXA1, ICAM1, TNFRSF12A, BCKDHB, WNK1, HCLS1, HLA-F, VDAC3, EIF4A1, DGKQ, AMPH, TAP1, PCYT2, DAXX, GASK1B, BCL2L12, LCK, GABBR1, MLH1, LRP1, CUL2, PXDN, ASAP1, IL6ST, RTN1, LARGE2, ROMO1, KANK1, EFNB3, ZKSCAN3, CD38, CDKN1A, AKT3, RPS10, PPOX, PTPRN2, IL3, SOCS3, COL6A3, CD36, IL1R1, C4A, A2M, NR2F1, BNIP3, CYCS, ECRG4, GSK3A, RBCK1, SRF, VSIG10, ANGPTL4, IL10RB, AMD1, RPN2, DNPH1, SCML1, PLOD3, BBOF1, FAM153A, CYBRD1, KRT25, DDX17, STK10, PTPRCAP, ZNF449, RPS27L, C14orf119, IRAK2, ADH5, RAB31, COX6C, CHPF2, GABRP, PPP6C, RPL13A, TFPI, SLC16A2, CCNB1, HDAC1, GOLPH3, RPL18, PPP1R14A, CTSC, PRKAB2, KXD1, TRAF6, IGFBP6, NRP2, FMOD, AMFR, BARD1, BHLHE41, SMAD1, SEC23A, HPCA, AVPR1A, YBX1, PLK2, PCDHA9, MAN2B1, MTR, NR2F6, CCL5, COL1A1, TMC6, PHF3, UBE2D4, ACER3, MIA3, IRF8, NUS1, PKIB, SLC30A5, CDKN2A, F3, MYC, RPS2, VWCE, SSR4, PLEKHG5, MMP3, MED13L, HOMER3, BCL2A1, NDUFS1, ARG1, PTEN, CHST15, PTPRC, TCEA1, SLC18A2, HBA1, RIT2, COL4A5, CSNK2A1, PGM2L1, CXorf38, NFIX, GGH, COL3A1, AP5Z1, MMP11, LCP2, IL17RA, ADAM12, FNBP1, CDC123, UCP2, PDIA3, KCNE2, GGT5, ITGA7, PAM, HMGB2, RPS6KA3, CACNA1D, CACNA1I, ENO3, VEGFA, PTH1R, HSF2, SOX9, GNB4, PARP12, KLF9, UCP3, CDK1, WNT16, VSIR, EPS8L1, CCNL2, COQ7, IRF2, LPL, ABI3BP, COL8A2, KNG1, RPL12, CTCF, ATR, ERBB2, HSPA9, FN1, ETS1, NASP, PCK2, CYBC1, WDR46, PTPRE, PPARGC1A, LTBR, TPRA1, ENPP5, MGST1, STAT3, FOS, MFGE8, IGFBP2, MYLK, HBEGF, MAPK1, RFLNB, NPY2R, AGER, FLT3LG, CDC42EP1, EGF, ZNF440, LYN, ISCA1, SIRT3, KIF20B, PAPPA2, ERICH3, SYK, LACC1, HTT, HIKESHI, CXCL14, TUBA1B, MT-ATP6, ADRA2A, AXL, EVI2A, FAM171A1, BCAN, KL, NEK6, EEF2, CBX1, STAM, TJP2, JUND, CFB, VWF, ZNF629, HLA-B, AMPD3, CDKN2D, CLDN10, CCN2, GNG7, ENPP2, PRELP, CKS1B, ARF1, ING2, BTG2, SHANK2, IL17RB, DLGAP1, ARHGEF6, PCSK5, DCN, NEDD4, PIK3CD, ALDOC, SRGN, PSMB10, RBP1, RAB34, ASNS, TIAL1, TGFBR2, DPP3, ECE1, TRIL, NEBL, SMARCB1, AIP, MME, RXRB, ABTB2, COPS5, MNT, MCL1, FGFR4, MIMS1, PSEN1, GFAP, SLC40A1, OAT, ISLR, TMEM263, ARK2C, CA4, OPA1, PPFIA1, RNPS1, MBD3, GPR61, F2R, CTSS, CYFIP1, HLA-E, ARHGDIB, RAB11B, MT1F, FRA10AC1, JAZF1, PRSS23, POLR2J, MCM4, INPP1, FZD3, CLEC10A, CLIC1, NTRK1, PSMA2, LONP1, CYBB, MYCN, DNMBP, AURKB, TUBA4A, NUDT7, BAP1, ARFGEF3, GNAS, GMFG, ARPC1A, PRB1, PSMB9, LOXL2, RGS1, HTRA2, PLD6, FDXR, ADD1, RIT1, FCGR2B, PEG3, SLK, FA2H, RAB2A, CCL11, IGF2, TNFRSF25, RB1, ETS2, PITX3, PDIA4, MT-CO1, FXR1, GNPNAT1, APLP2, LPIN1, SKIC8, SYTL2, CAPN2, MSX2, TPP1, C3, MVP, CNN2, CPEB3, GBP1, UFD1, LUM, CISD2, FAXDC2, KIFC1, POLR1D, PDE3A, ABTB3, RGS10, ABRACL, ARHGDIA, STAT6, ACSS2, RHOA, FAU, PPA1, ACE, ZNF32, PNPT1, HS6ST1, DEGS1, ZNF529, AADAC, USP31, TKT, PARP14, GLIPR2, ENTPD4, HLA-A, HEXB, WNT1, HLA-C, GZMK, PTPN22, ZNF507, CLDN3, DELE1, FOXO4, PRCC, TPSAB1, VSNL1, NFYB, SUOX, MSH2, NEURL1, FHOD1, CKAP5, PDLIM4, TMSB10, CXCL16, NFE2L1, TAGLN, AUTS2, NREP, ATP7A, APEX1, PRAG1, DST, MTOR, PARP1, CYRIA, RBM6, CRHBP, PTGS1, RHOBTB3, CCNA2, PDGFRB, TBCB, IL18, RAD54L, HNRNPD, TXNRD2, ITSN1, MGLL, GIMAP2, ITGA1, CX3CL1, NUP62, FKBP15, NAA35, DPM1, ACTB, CXCR4, APRT, ACTN1, TMPRSS2, TGFBI, PRKACA, DLX4, LARP4B, MYO1F, DERL1, ADAR, CSF1R, REEP4, TMED10, PRELID3B, FOLH1, MYOF, RAB8B, B4GALT1, AGPAT1, TNFRSF11B, TIMP1, IL9, WRN, CALB1, DDT, RAB1B, IL18R1, RNF166, NKG7, PARVG, KIF5B, ITGB4, CSDE1, NME2, COASY, TFPI2, RPL10, NF1, B4GALNT3, GYPB, ARHGAP45, DSCAM, ATXN7L3B, PICALM, RNF125

Column: Table_3.xlsx-Pyroptosis-gene_id
Genes (57): IRF1, GSDMD, GSDMC, NLRP9, CASP5, TIRAP, CYCS, CASP4, NAIP, PYCARD, IL1B, GZMA, HMGB1, CHMP6, PJVK, CASP3, APIP, IRF2, IL18, IL1A, CASP8, NLRP1, NLRP2, CASP1, NOD1, PLCG1, GPX4, NOD2, NLRP3, TNF, CHMP2B, GSDMA, CHMP3, CHMP4A, GSDME, CASP9, DHX9, CASP6, PRKACA, AIM2, CHMP7, NLRP7, GZMB, NLRC4, ELANE, NLRP6, TP53, ZBP1, BAK1, CHMP2A, GSDMB, IL6, SCAF11, TP63, CHMP4C, BAX, CHMP4B

Column: Table_3.xlsx-Extrusion-gene_id
Genes (18): GINS3, COPS4, ATR, CCNE2, GINS1, CCNE1, CDK2, CDK1, CCNA1, CDC25B, CCNA2, GPS1, CDC25A, CDC25C, COPS5, BTRC, GINS2, CHEK1
